Paper: PMC11297310
Source: Rummagene, which extracts columns of genes from supplementary tables. Genes are given as human symbols even where the study used another organism, and not in the table's order.

Column: 41467_2024_50877_MOESM1_ESM.pdf-1-CCNB1
Genes (11): DLG4, MCM2, PALS1, PTN, PTPRZ1, SNAP25, SPARC, STMN2, SYN1, SYP, TTYH1

Column: 41467_2024_50877_MOESM1_ESM.pdf-55-POU3F3
Genes (14): ARX, ASCL1, CALB2, DLX2, GAD2, GSX2, NEUROD2, NEUROD6, NRN1, PBX3, PLS3, POU3F2, SOX5, SYNPR

Column: 41467_2024_50877_MOESM1_ESM.pdf-98-NAME
Genes (10): ASCL1, DLX2, DLX6, EOMES, GAD1, MAP2, SATB2, SIX3, SNAP25, SP9
